Paper: PMC4607885
Gene lists read by software from the paper's tables and supplementary files (Rummagene). Names were converted to human gene symbols, whatever the organism studied; row order is not kept.

Column: srep15293-s5.xls-H-35_vs_L-35_up-Unnamed_9
Caption: Table S4
Genes (824): KLRC2, MYEOV, ICAM3, MAST4, SSX2IP, ZNF843, EML5, HBA2, ACTL6B, GDPD2, CCR5, FNTA, PCDHA8, S100A12, MPO, EML4, FXYD2, RRH, GPR26, FCGR3B, RIPK3, GSTA2, C14orf39, SMAP1, C1orf74, SIT1, LAIR2, CSF2, CARMIL2, CCR10, POU2F2, PDE4DIP, SH3BGRL, TBC1D3, ALPI, HOXB9, RNF112, SP140, RXRG, NCF4, CCR7, PDE8B, CCDC107, SERPINB2, IGFL3, SPOCK2, PTGDS, LY86, ZGLP1, ABI3, GYPE, GABRG1, FGGY, KLHL7, NFATC1, CRIP3, SHISA2, GPR155, FCAMR, C10orf62, HABP2, KCNS1, TRPV2, ZNF575, MS4A6A, STAC, FERMT3, AMY1C, STOX1, ISL1, NHLRC4, CER1, MRO, S1PR4, AGT, HOXD8, KCTD11, GPR3, SAA2, PCDHA2, EDN2, TMEM202, GP9, CALCR, LPL, HBM, MCPH1, CYS1, PALS1, TP53AIP1, GPNMB, STAC3, OR51T1, FOLR2, KAZN, PAX4, TWF2, VAX2, FGFR3, ABL2, CRIP2, ZBTB22, LHX2, AKAP12, PRKCB, USP19, RAPH1, EHMT1, ST6GALNAC6, ACOT7, KLRB1, IVL, GNG7, HLA-DMB, PYHIN1, KRTAP3-1, HLA-F, CLCN6, DOK1, BPIFA2, TECRL, SERPINA9, SIX1, SCN2B, SLC23A3, CD79B, RELB, AURKC, ENO3, LINGO2, SH2B2, RTN4RL1, LEF1, CMTM1, OR51G2, LCA5L, KCNV1, SMG7, PARP9, C19orf38, CD247, CREB3L2, HLA-DOB, PSME4, BCL11A, HTR5A, SERPINE1, STAP1, MCAM, MN1, CACNA2D1, NRG1, ABCB5, OR56A1, GJA5, ADAMTS15, MAP6D1, HAMP, MESP1, ZBED2, PAX3, YAF2, HPR, CSF1R, HS3ST4, OR6K2, C5orf58, SPAM1, PCDHA12, PHLDB1, SLCO2B1, INMT, ABCG1, C9orf40, LRRC34, MAST3, ZBTB32, CTBP2, RBPMS2, CASTOR1, GPC3, HCLS1, DEFA3, CCDC126, IL32, MT1B, COL9A2, CRYBB1, ABHD15, TIPE2, ZDHHC18, SHISAL2A, CHAD, PLXND1, PPP1R17, B3GALT4, SAP25, CCRL2, ZNF112, TARP, TPCN1, HMGA2, GYPC, PGLYRP4, FER1L5, SETMAR, SCG5, ANGPTL6, PCDHA10, CD70, PAIP2, ASCL2, ANKRD16, RASGRP1, TIGIT, TLR7, SAG, CNGB3, HLA-DRA, ST18, N4BP2L1, PDZK1IP1, TRIM5, TSPAN16, PLCZ1, PCDHA11, SLCO1C1, PPP1R3B, PPM1J, ZNF132, SRPK3, ANKRD22, HLA-B, GMIP, TRMT9B, FCGBP, MYOD1, C1QL2, VSTM1, PCDHA9, CALCA, SPRR2G, CDA, BATF, CYTH1, CDH6, CHST6, FFAR2, PECAM1, APOLD1, ETV4, BTNL3, EFHD2, ATP8A1, MUC1, MMP9, SARM1, BCL2A1, SP110, CCNE2, CD48, FZD8, THEMIS, CMIP, GABRA1, RER1, PLAAT4, PTPRCAP, SOBP, RPS4Y1, MAB21L2, MMD, MAX, GK2, MIGA1, CCL5, ERMN, ARHGAP15, ASPA, RHD, GSPT1, PROCA1, OAS1, HBA1, CRIP1, SARS2, IGF1, PABPC1L2B, GCK, FBXO2, ACP3, WWOX, ZFYVE9, PAX8, FCRL2, COL22A1, C17orf67, CXCR2, CHST2, MCHR1, BTLA, NPY2R, IFNA14, ASGR1, KRTAP4-9, CD79A, SMCP, SOCS1, IL18BP, MBD3L5, MAP3K14, LIMD2, SOX18, HTR6, SOCS3, EPHA8, AUTS2, EPHB6, EDNRA, PDX1, ADAM21, FPR2, PDP1, ADGRB1, BTD, ZNF41, PTCRA, CTXN1, RUFY2, IL7R, COL8A1, CCNP, XIRP2, TACC1, ADRA1A, S100A8, OTOF, ABCC6, LRP3, ARID3A, TMEM231, KLF2, EHHADH, TAMALIN, GPM6A, IL1RN, PPP6R2, NBAS, PCDHA4, MARCKS, PURG, MAGEH1, APOBEC3G, CYTIP, AMY2B, KCNH2, CDCP1, SLC6A7, CD27, ZNF732, LRCH2, ZNF93, SLC24A3, GPRC5B, MAP4K1, SAMD3, SAMSN1, OR9G9, CCL4L1, NRROS, HSD17B11, LYL1, NNMT, CPT1A, GPX1, SERF2, KCNMA1, SYT10, FZD4, STK36, HERC5, CORO1A, GGT1, KSR2, PCGF3, SYNGR2, OR4A16, TNFRSF4, STUM, BDNF, CALHM6, SCN4B, B3GNT4, KLF1, KIAA0319, DOK3, SMCO3, XYLT1, CHRM2, TNFSF12, SELPLG, TBXAS1, LIG4, ABCF2, GBP2, NRN1L, SEMA4B, BIN2, TOM1L2, NKD2, HOXA13, KLK4, HCST, ATP2B4, SLC8A1, TBX1, TLR2, TYROBP, CHORDC1, USP33, FAM76A, ASXL3, OAS2, OR6C74, CYBA, MAGEA9B, LAPTM5, NT5C2, ARL14, SOX6, DCX, BOK, CD72, ENO2, KIF5A, ADAM28, SERPINA1, IL11RA, PRR29, MAGEB4, IFNAR2, ITPKB, TNFRSF8, UNC79, ESRRG, TCL1A, FMO4, PDGFB, JAZF1, DNAH9, ADGRL1, PCDHA13, PNMA2, INSYN1, VWA5A, PMEPA1, RGS14, TCIM, DMAC2, DGKG, DIAPH3, TMIGD2, ZSCAN20, PKHD1L1, SLC17A9, SKIL, TESC, CXCL3, OR5C1, SZRD1, IL6, CORO7, SYBU, AGTR1, LAIR1, HOXB4, SPOCD1, HEYL, OXER1, GDA, IQCH, OR10A6, RUFY4, FCHSD1, RETN, OR51B5, P4HTM, C1orf162, NKPD1, DMXL2, STK38, CLCN5, FBXL16, ZFYVE16, TGFB1, FCGR2B, ASB2, CA11, KRTAP1-3, JMJD6, KLF6, TENT5C, LRIT3, HOXC5, TRIM46, ANGPTL4, OR14C36, S1PR1, LST1, JAK3, SNX29, PABIR3, TBCEL, KRTAP9-9, MGA, DYNLT5, MXD4, DPRX, CD74, PSTPIP1, HLA-DPA1, CD2, PITPNM2, LYSMD2, MAPK4, ACAP1, ISG15, GAD2, PREPL, ZCWPW2, CCDC83, C11orf71, NAALADL1, TNFAIP6, FN1, TMEM119, GUK1, ADAM29, TMEM158, MEI1, CCL3, RNF213, ANXA2R, RASL11A, SPAG17, NLGN4Y, TLR9, ATG16L2, C3AR1, PRR18, DLL3, RASGEF1B, CCL3L1, HLA-DRB1, VILL, CD3D, APOL1, PRR21, FGF19, CD5, PTPN22, GOLM1, TXNIP, RFLNB, LPCAT1, GJA4, PRR7, CLDN18, MPEG1, IL37, SPRY1, HCAR1, ARSG, NPTX1, EMP3, ZNF474, NIBAN3, ARID4A, KALRN, BFSP2, ACP4, PSMB11, PLB1, GATA4, NXPE2, GZMA, RHEBL1, GZMB, FUOM, G3BP2, DRICH1, PSMB9, INS, FOLR3, FXYD7, KRT38, CIPC, BATF3, SYCE1, ADRA2B, LTB, STMN3, NOG, NUDT11, CATIP, OR7A5, CDKN2A, OR1G1, KCNK12, UPF2, ARL4C, FAM78B, NRXN3, PROCR, KRTAP4-12, KL, MFAP3L, CDH7, SPNS3, APAF1, BCL2, IKBKE, TACR1, RALYL, CADM3, VAMP5, TBCB, NGLY1, EDDM3B, EFNA3, SOWAHD, ZNF101, BST2, ERC1, GABRB3, HTR7, MT1X, TNF, AHNAK, FBRSL1, ARHGEF26, STING1, TMEM278, C3orf70, BTN1A1, TRIM14, HOXB3, ARID1B, COL11A2, GDF7, BIRC3, TUBA1A, H3-3B, C2CD4C, INPP5K, PRAM1, GABRG2, NCR3, P2RY12, FBXO6, GLI1, PFKFB4, RNF170, TRIM36, SORBS1, LCE3D, ANKRD30A, MARCKSL1, CDH1, HTR4, PLEKHG2, TLE4, TM4SF18, NUP210, GPR162, IYD, TMEM92, SPATA45, ETV1, RGCC, KCNAB1, SAA1, SHISA3, SLC38A3, DAW1, GSDMB, CAMK1D, CXCR4, GNAZ, CENPB, OR1J4, NASP, TUBA8, OR8B12, SPATA46, CD37, HLA-DMA, CCL3L3, SERPINB8, GRAMD2A, PCDH9, ZNF563, PRRT1, KCNB2, ZNF418, ZNF365, TRIM34, SLC4A1, PRIMA1, SNX22, ZNF415, MASP1, DMAC1, TRDMT1, PRRT2, TRIM21, CXCL1, COL24A1, TMEM121, PCDHA3, ALOX5AP, FOXL1, CLEC2D, ZNF43, CAPN3, CDKL5, NFATC4, KRTAP4-7, KLHL34, FYN, CA1, GTSF1, PPBP, YPEL1, RESF1, SRPX, SNAI1, RUBCNL, EGR2, SPIB, RNASE2, NR4A3, CLDN6, DOK2, HSD17B2, GRAP, KRTAP5-4, VASN, INSL3, HS3ST2, CD52, PASK, OTX2, COPS7A, IAPP, PDZD4, NTNG1, SCNN1A, RBBP6, KLK1, BCO2, SKAP1, KCNS2, SDS, LAT, CST6, CARNS1, MPST, H2AB1, MTMR7, PCDHA6, ANO7, PATL2, FTCD, NPY5R, PCDHA1, GNG2, DENND2D, PRM1, MT1M, CADM2, GRIK2, TTLL10, PPP2R3A, SOX12, SPDYE5, ROR1, TMEM71, OTUD3, LILRB1, LSP1, DEFA4, IHO1, CXXC5, USH1G, TAC3, PIP5K1A, OR8G1, RNF182, ZFAND4, GPAT2, GNG13, GH1, PELI1, ZNF709, REM2, ZDHHC8, OR7E24, ADORA2A, GMFG, CD53, RAB3B, LRRN2, TNFSF10, TTC9B, CKLF, SLC45A3, LCE3E, ACSM3, F10, OMP, XAGE2, SYT15, IL4I1

Column: srep15293-s5.xls-T_vs_C_up-Unnamed_22
Caption: Table S4
Genes (338): CTNNB1, ZCCHC9, ZBTB35, PPP1CB, TAF1D, RGS17, PRDM12, DHRS3, PPP6C, DAB2IP, ZBTB26, CNN3, SASS6, CEP55, RND3, STMP1, PTPA, DEK, UBE2G2, AUTS2, PLOD3, POM121, STEEP1, RAD23B, NBPF10, ZNF85, BAGE5, ADAP1, CAV1, PVRIG, SMC6, DESI2, TBL1XR1, TMEM268, DHTKD1, MED22, FAM161A, REXO4, NONO, PTGR1, IFT38, BRCA2, FAM120A, KIAA0040, DMC1, CTNND1, RFC4, PMM2, LRP3, CDCA7L, ZYX, NAA35, UBAP2, SLC44A1, TMEM38B, EIF2AK2, PREPL, USP16, GALNT12, HMGXB4, PXDC1, UGCG, HERPUD2, IRX1, EGFR, OTX1, EIF2S3, GRK4, SPOUT1, PHF5A, PHLDB2, CCNE1, MRPL50, ISYNA1, TCEANC2, KLHDC7A, FBXO45, ZNF644, H3C8, POLD3, STRBP, EMP1, SLC31A1, KLF3, NTMT1, NBPF15, CDK11A, WTAP, ALG10, PDCD7, CSAD, ZFR, SUMF2, RHBDD2, NAA15, TRA2A, PRPF19, QNG1, PLEKHA1, AASDH, WNT10A, IRX5, BDP1, CDYL, EXOC4, EZH2, RABEPK, SLTM, TXNRD1, SRFBP1, YWHAE, TRIP10, UBAC1, BAZ1B, ADAM10, SINHCAF, PGAP1, PRRG4, CEP135, PRKAG2, VRK2, ALAD, ZNF814, RHOBTB3, F2R, HACD3, TMEM270, PPFIBP1, SND1, HES4, SET, CAPN2, RDX, TINAGL1, BICD2, KRAS, IMPDH1, GINS1, SPTY2D1, MKI67, NBPF1, SAPCD2, RUFY2, KCP, TMEM106A, RIOK3, PIK3C2A, CCDC43, ATR, CALR, HM13, CDCA8, CENPP, TRIO, TMEM250, AOPEP, SLC43A2, ZNF300, SEPTIN7, MRI1, SKP2, OLFML2A, ELF1, NID2, STEAP4, SUSD4, NT5C3A, MAP9, PSAT1, APTX, STX3, STARD7, IER5L, SWT1, GASK1A, ASPM, CDK1, TRIM16, CHD4, GLG1, ACTR6, RASAL2, SLC7A5, SRPRA, ZNF12, CCND1, SLC25A32, PRMT3, ADNP2, ITSN2, PHF6, WDR70, EEA1, SLC2A8, EPHB4, RAD51AP1, URM1, CDK5RAP2, CITED2, SRPK1, LIPA, NKAPD1, LARP7, CACUL1, DDX31, CEPT1, C5orf24, CHLSN, CCN2, GALNT3, INIP, CKMT1A, PDCD4, CDC14B, RABGAP1, PYGL, CCDC18, ZNF823, ZNF670, TMEM38A, ETFB, CENPF, ZNF322, NR4A2, SRPK2, ZNF595, SREK1, KIF26A, CUL1, RRP12, MTA2, ZBTB34, FNBP1, GAS1, PRPF4, ATP6V1A, ALG10B, G2E3, ADRB2, MYO6, TMEM245, IPO7, DTL, SRGAP1, NUCKS1, CTNNAL1, CNOT4, MARVELD3, IARS1, SEMA6B, MARK2, NFAT5, ATP2A2, OR2A4, ENTR1, GTF3C4, FKTN, TBL2, RMI1, PTPRK, EPHA2, DENND1A, UFL1, IGFBP3, FBXW11, NOL8, RBM14, MTRFR, LY6E, STOM, SEMA3B, DNPEP, NCAPG2, STING1, RASEF, HNRNPH1, SENP6, PHPT1, ASF1B, ALCAM, EPRS1, USP28, RHOB, IQGAP3, MVB12B, SNAPC5, CYSRT1, PDGFA, PSMD5, STX17, NAP1L4, GATAD1, NUBPL, TTF2, ELFN2, ID4, OPA1, NCS1, KIFC1, ZMYND19, FXYD3, CHMP4C, CEP57, HIP1R, KLF5, ARHGAP29, THUMPD3, NF1, H4C3, RAB14, RIMKLB, MSMO1, MEF2A, PLK2, CDH8, ARCN1, CHD2, ERC1, NBPF14, ACO1, MIS12, IPPK, RBBP8, KNOP1, CAV2, GTF2I, RBM28, POLR2J3, PKN2, QKI, PITPNB, BBX, TP53, SLC25A13, EXOSC6, C1orf174, S100A10, SMC4

Column: srep15293-s5.xls-T_vs_C_down-Unnamed_22
Caption: Table S4
Genes (119): THBS4, EPGN, S1PR3, PCDHB6, CST6, SPOCD1, GLRX, RAMP1, ATP11C, MMP10, TIMP1, TPPP, CTSC, DNAJC22, HSD17B2, ASB14, LCE3E, SGPP2, EFNB1, SMTN, UCN2, NHLH1, MMP1, MTMR11, PCDHA7, CPT1A, ADAMTSL4, SPRR2E, CRKL, IL33R, DISP2, IL1B, ANGPTL4, SCG5, SELENOP, EPPIN, TMEM217, KRTAP21-2, CLCN6, PAPSS2, SALL2, PKN3, SHISAL2B, MGAM, ERCC1, SPINK14, PROCR, ROBO4, TRIM9, SACK1A, CHST13, NME5, SP140, SYDE1, DNAJC12, MATN3, NECTIN1, EVPLL, FAM110C, ITGA1, TPM1, C17orf78, TUBB3, KRT6C, CELF6, TMCC3, P4HA2, MT1F, RAB6B, FBXO2, BOK, LCE3D, LGALS1, FAM3B, HTR3A, CHGB, KRT6B, HDAC11, BLMH, TBX6, PITPNC1, CCL20, SLC7A14, AHNAK2, TUBB6, RHOBTB2, CXCL3, SMIM3, MRGPRX1, AKT3, UCHL1, PDE10A, ARR3, WTIP, SERPINA3, ANTXR2, LRG1, PPBP, PADI3, LOXL1, PEAR1, HEXIM1, PLAAT3, TRIM46, LTBP2, NAP1L2, TGFBR2, FARP1, ITGA5, BNIP3, NKX2-5, ELL2, PFN2, MYL9, PYY, CXCL1, PDLIM7, PGF, CDCP1

Column: srep15293-s3.xls-H-35_vs_L-35_up-Unnamed_20
Caption: Table S2
Genes (459): PHYHIPL, ATP8B1, GSTM3, MLLT3, PBX3, AGO2, LIN37, AGBL4, FAM184B, ADGRV1, ADARB2, TRIM6-TRIM34, RECQL5, C1orf116, CRHR2, DPH5, EPHB1, PPP2R2C, MAP3K1, PDXP, ADAM19, HSDL1, C2orf69, PUDP, TTN, CYB5D1, RBM33, FETUB, FLOT2, SLC25A16, PELP1, RFX3, LMO3, MATN1, UBE2B, TBC1D1, FRAT2, SCMH1, PTPRC, ZC3H12C, CHL1, TM4SF5, MYOT, BACH2, MBNL3, NEK7, SARDH, GABPB2, FUCA2, SLC32A1, SH3GLB1, WT1, GRID1, CCDC39, EEIG1, ZNF468, PPFIBP1, TMEM51, VTI1A, PRKCB, HOXC4, TESC, MRC2, ABCB1, STOX1, ZNF155, IL17RA, STMN1, DUSP7, SNAP47, MCF2L, SMG7, ACAD11, TULP3, FAM111A, AMIGO1, LMCD1, NFE2L3, BCAR3, LPIN2, PDCD6IP, RAB8A, SLC39A10, SRP14, CD320, STARD7, PSMA5, STARD9, EMC3, DHDDS, HS3ST3B1, FAM161A, NBEAL1, GAS7, MED11, SYPL2, CLYBL, ATP1B3, MUC22, KIAA0825, CEP170, PDCD4, PTPRM, GSTM4, SPOCK2, FOXP1, PHF21B, NPHP3, HMGA2, TIMMDC1, RALA, SH3BP1, KANSL1, UBE2L3, IL17D, PRKAR1B, SMYD3, KDM2B, DENND1A, ASXL1, BMP7, DRC11, MMP25, PARVA, GSTM2, NODAL, PDE4D, RHOQ, GRAMD1B, ENO1, MBTPS1, MINDY4, ABHD14B, GPR62, OR10R2, EPCIP, SELL, HRG, H3C8, IQGAP2, CASP12, MYH15, PSMB6, VMO1, CA6, KAZN, PTPRD, TAF3, ALDH1A3, NUTM2G, ZNF816-ZNF321P, WNK3, KDR, EIF4E2, GMEB2, VWA8, RALYL, DHTKD1, BANK1, SNTG2, ABHD14A, GPATCH2, RNF217, KLHDC9, SLFN11, CXCL16, CPVL, ZNF667, TFAP2E, DIPK2B, MYLK, ATXN7L2, ERBB4, PLS1, AHRR, PGCKA1, GPC5, TMEM64, CTDSPL, HS3ST4, RNF141, ERI3, HEYL, HILPDA, GLTPD2, ARID4B, ALOX15, ATP11A, PSMB8, PCBP4, SLC2A7, PRR29, GSTM1, KLF6, SNCA, ACSF3, COL16A1, NOVA1, HDAC4, RRP9, SERHL2, ZNF28, BNIP3L, AFG1L, SMTNL2, CEP295, GPR61, CLDN18, CYP51A1, ACY1, GCLC, ERBB3, ALAS1, EML6, C6orf52, RMP64, GNAI3, PPM1A, PSMB7, GATC, IDI2, DACT3, PAXBP1, FOXN3, TRIM34, GRHL3, ZNRF1, TBR1, WDFY4, TBC1D9, KCNJ6, ELMO1, ZMYM4, LHX2, TSPAN4, LAGE3, AKT3, JARID2, API5, PAN3, TP73, ANKRD44, RAP2C, SOX8, TRIM6, ZBTB7C, PAK1IP1, ANXA1, TAPT1, PTCH1, TRAF3IP3, PA2G4, EZH1, SRSF12, LRRC8C, TTC28, EFHC2, SEMA6A, AMPD2, RAB3B, ITPRID2, AIG1, UNC13B, FAM120C, AFG2A, MTA3, RALGAPA1, DUSP6, OLA1, ARHGAP11A, OCLN, PSD4, GRIA4, GCN1, MCC, EOLA1, ATP12A, IRAG1, ITGA9, PROSER2, PKD2L2, PTP4A2, DDX46, ZNF710, ACAA2, KCNMA1, IPO11, TRIQK, SLC2A5, PAX2, GPR157, ABCB4, ZNF577, PARP3, RTN4IP1, LMAN2, CNOT10, CACTIN, CDC42BPB, SLC26A3, NT5C, PCMTD1, RBPMS, MGMT, TSSK1B, EFCAB13, TLR9, DHRS13, SLCO4A1, IFRD1, TRAF3IP2, ARHGEF7, ZSWIM8, STAG3, PRKAG2, FSTL5, CLNK, EVA1A, LRRC8A, SLC8A3, ZSCAN18, TECPR2, LYVE1, ARAP1, KIAA1671, SHH, ESAM, CFAP44, ADGRD1, COMMD1, ZRSR2, GUCD1, EPHA2, MDN1, EOLA2, GBP5, PLEK, HLF, NCR2, LAMA5, PCMT1, ZMYND8, AP3B1, PPP2R2B, BTG2, CYB561D1, CCNB3, MAL, EPDR1, TIMD4, SLC6A17, HOXC6, SRRM2, MDM2, RASSF8, PCYT1B, RNF186, SLC35F3, LRBA, TAP1, TBC1D14, MTUS1, FABP6, RCBTB2, ELP4, ABCB5, TXLNB, VIPR1, FMNL1, ASTN2, RASA3, PITPNB, PIEZO1, ZHX3, ZNF461, PSMD11, CASP7, LNPEP, SYP, PDK2, CHP2, ARRB2, CERKL, GNAT2, ZEB2, IGLL5, STARD13, SPMIP2, FERD3L, OR52B6, SEMA3F, SLFNL1, RSKR, FCRL3, MMS22L, NOP14, FDFT1, TMEM245, DNAH6, CAPN7, RAB11FIP4, CHFR, ZCCHC7, ZFP91, GSTM5, ZMYND15, SP5, PRAME, RBM5, NDUFA7, FN3KRP, TBXA2R, XIRP2, OSBPL1A, NRG3, PABPC1L2A, PCSK7, MDGA1, QKI, EPHA4, HSH2D, DOP1B, TMEM254, NELFCD, SHC3, UGGT1, ATP6V1G3, LHX1, ZNF320, MICOS10, CFTR, SBF2, GARIN4, RSRC1, DSTN, SPHK1, GSK3B, TUBGCP4, JCAD, AKAP11, POC1A, RPL29, DOCK3, APLP2, TNRC6C, KDELR2, RAB11FIP1, ANK1, MBOAT1, NR4A3, PDYN, P4HA1, MICU1, CASZ1, MAPKAPK5, ZNF230, AQP7, SLC22A15, BRINP3

Column: srep15293-s3.xls-T_vs_C_up-Unnamed_33
Caption: Table S2
Genes (102): TFDP2, LRRC37A2, CACUL1, NF1, ZBTB7C, IL36G, CCDC92, CD160, IRF6, SLC4A4, NBPF11, SLC44A1, TSTD1, ITPRIP, PDZK1, GBE1, ARF1, ZNF652, HMGXB4, ATXN1, NUDT17, LCOR, BBS9, TSKU, POLR3GL, USF2, TINAGL1, NRP2, RELL1, CEL, GPHRB, ASAP1, NOS1AP, TBC1D2, DMTF1, URGCP, HOXD8, DMXL1, EXT1, PRKAG2, TOP3A, ELF3, ZBTB17, GLI3, SLC39A10, AXDND1, NPTN, PEX11B, ITGA10, TRA2A, URGCP-MRPS24, MEI1, RUMY4, ANKRD34A, POLR3C, RBM8A, C1RL, PRSS38, SCAI, ARL17A, LIX1L, WNT9A, GPHRA, F11R, NBPF10, ARHGAP18, POLE3, JMJD4, HAND2, ALDH7A1, ITSN2, TMEM245, ZNF664, ERCC6L2, FYB1, RNF115, PIAS3, ATP6V0E2, ABHD11, TXNIP, RASAL2, GRHL2, KMT2E, COMMD10, SNAP47, EFCAB6, HNRNPH1, PSMD5, AKIRIN2, CAMSAP1, XPO1, ANKRD35, WNT3A, SVIL, HOXA3, CKAP2, RBBP8, CPSF2, TMEM244, HJV, DHTKD1, SGCZ

Column: srep15293-s3.xls-T_vs_C_down-Unnamed_33
Caption: Table S2
Genes (19): PAM, ANTXR2, HECW1, LOXL1, PVRIG, SET, SDCCAG8, STAG3, EHBP1, CTSD, PLAGL1, MOB2, CASP10, HAND2, PAK3, AKT3, SH3PXD2A, CLDN14, TRAF3IP3

Column: srep15293.nxml--Target_genes
Caption: workers. A significant correlation between ENST00000414355 expression and target gene expression was still observed (**Table 4**)  Correlation Analysis between lncRNA-ENST00000414355 expression and target gene expression in Cd-exposed workersOGG1ERCC1MSH2RAD50XRCC1
Genes (5): ATR, ATRIP, ATM, DDB2, DDB1

Column: srep15293.nxml--Target_genes_1
Genes (5): ERCC1, OGG1, MSH2, RAD50, XRCC1
